Gene lists read by software from the paper's tables and supplementary files (Rummagene). Names were converted to human gene symbols, whatever the organism studied; row order is not kept.

Genes (16): VEGFA RBMS3 METTL3 VSIR CKAP2L CXCR4 CD44 LAIR1 ZAP70 MTA1 ZEB2 COPS5 TMUB1 STIM1 FGF7 LAPTM5
Column: v1.xml-Table_1-Targets

Paper: PMC13501238
